Gene lists read by software from the paper's tables and supplementary files (Rummagene). Names were converted to human gene symbols, whatever the organism studied; row order is not kept.

Genes (17): THRA AGER HTR2C GNAT2 NR1D1 GHRL MC4R FTO KCNQ1 SORBS1 ABCA1 LHFPL3 CX3CR1 WWOX RPTOR ANGPTL4 PNPLA1
Column: v1.xml-Table_3-Genes; v1.xml-Table_5-Gene

Genes (18): GHRL ABCA1 GNAT2 WWOX MC4R DGKG RPTOR CX3CR1 PNPLA1 KCNQ1 SORBS1 NR1D1 HTR2C ANGPTL4 AGER THRA FTO LHFPL3
Column: v1.xml-Table_4-Gene

Paper: PMC13593044
